Paper: PMC8647662 (part 2 of 2)
Source: Rummagene, which extracts columns of genes from supplementary tables. Genes are given as human symbols even where the study used another organism, and not in the table's order.

Column: DataSheet_7.xlsx-for_R-blackLung
Caption: Click here for additional data file
Genes (103): KMT2A CFH COL12A1 TMEM176A GAS6 EFEMP1 TTC3 HTRA1 C4A SPARC FKBP9 MMP2 PLPP1 OLFML3 FOXP1 EPS8 C1R GEM ANTXR1 CRTAP CD34 SLIT3 AEBP1 CCDC80 COL1A1 GPNMB SPON2 LXN CAVIN3 FILIP1L UBC UBB GUCY1A1 SRPX HSPG2 CD4 TPSB2 CTSK ANXA6 COL6A1 LBH LAMA2 OLFML2B CPQ MEST ABCA8 FBLN1 POSTN COL1A2 CLU COL6A3 ARHGAP1 DHRS3 GGT5 CXCL12 MFAP4 COL5A1 SULF1 PCOLCE EBF1 CLK1 NFIB TNXB SERPINF1 LAMC3 PTGDS SH3BGRL COL14A1 TIMP2 TGFB3 COL5A2 C3 EFEMP2 DCN PCYOX1 PTGIS PDGFRB COL16A1 PODN FBN1 ELN IGF1 ACTA2 FBLN2 LTBP1 OLFML1 SERPING1 TENT5A THBS2 LRP1 THY1 COL15A1 RGS3 SFRP2 LHFPL6 ABI3BP COL3A1 HMCN1 FSTL1 ISLR CFD ANO6 ZNF83

Column: DataSheet_7.xlsx-for_R-blueLung
Caption: Click here for additional data file
Genes (1403): SEC11A VDAC3 PSMB8 HMGB1 PSMB4 MPV17 LAMC1 HSP90B1 MLPH LAMB2 IGFBP5 SEC22B SEC24C COXFA4 SRSF4 APOD EIF3E DDX24 CIAO1 RBM25 SNX27 CALM1 BSCL2 MED4 ACAN BTN3A1 SLC25A3 IVNS1ABP F11R SLC6A4 ARL2 CANX TMBIM4 FEZ1 RAMP1 RPS20 GBP1 PEBP1 IDS HNRNPK MYDGF FIBIN ELOVL5 CNN3 PSMD7 PFDN5 PTK2 MAP1B BTN3A3 MPP1 BCLAF1 BST2 GANAB SSR2 RAB11A DSTN ECRG4 LAMP2 PSMA5 HNRNPH2 PSMD4 SURF4 MBNL1 PSMA1 RBMS3 LPP CD99 APEX1 RPS24 TM9SF2 NUCLEOLIN DDX39B ARHGAP18 MAPRE1 NEDD4L NDUFA11 EIF4G1 XPO6 NFKBIA ADGRD1 APMAP APLP2 BCAP31 RAB5B FLOT1 EIF3D HSPA5 PCBP1 CLDN18 UQCR10 UBL5 PRPF8 BRD2 PCDHGC3 ATP6V1G1 ADIRF PSME2 S100A6 MEIS1 SRSF10 PRDX1 CKB NONO CELSR1 COX6B1 COX7C TPM2 B3GNT7 ZNF207 RPL9 FABP4 EEF1A1 VIM ORC4 QSOX1 FKBP4 NR1H2 HNRNPC KCTD10 TNS1 FGF7 RPL19 MRPS18B ATP6V1E1 BBX COX6C VAPA RPS15 ANXA1 CEMIP PKM CAT VPS13C TMEM14B MYH10 PDIA6 CCND2 EIF1 PHB1 MYO1B DDX3X TPP1 LTBP2 HLA-A TOMM20 ODF2L CHMP5 COL8A1 CTDSP2 UBE2D3 CUX1 APOL1 CALD1 CLEC14A ANXA7 COPE M6PR CCN5 PSMB5 CASC3 EDNRB SERBP1 HMGN2 GOSR2 MYL6 IGBP1 GLRX3 DHX30 DYNC1H1 COX4I1 PHACTR4 RSL1D1 PPP1R12B SHISA5 SERF2 DDX39A DYNLT1 ATP5MG ISG15 RCAN1 RPL27 GOSR1 RPL27A ATP5MC3 PPP2R1A MGLL EPSTI1 CIRBP PSMB1 SLC25A6 LDHB ADGRF5 CNP GOLGA4 RBMX GPC3 KLF6 TRMT112 PSMD14 PDCD6IP RPL14 HPGD SELENOM FAU OAZ2 MDH2 ADD1 PSMB10 ARPC5 ASTN2 CDV3 PSMC6 CD2BP2 NELFE SH3GLB1 PFKL METTL21A PRR4 NINJ1 CD44 RPL5 AKR1C3 AOC3 KANK2 SAP18 TFG ILK ALS2CL CYB5A FXYD5 RPL36AL ACTG2 ALDOA RPS8 MEA1 DBNL FRZB RPS3A TMX2 JCHAIN FLNA CCDC88A PRDX5 MCFD2 STEAP4 TNFRSF1A DAP PYURF RPL37A ITGA5 PUF60 RPS21 LGALS3 PLN VTI1B COL2A1 IFI6 RSU1 RPL13A SLC3A2 HADHB IL4R ATP6AP1 PAPSS2 SHISA9 VCL CCND1 SPCS2 RPL37 HMGN1 ARL6IP4 FAM107A PPA1 TCN2 CSRP1 STRAP SUMO1 NDUFC2 VAMP3 SYNE2 MYO1C CD164 RPL31 MFGE8 SEC13 LTAP1 ATF4 PSMA7 CHMP1A KPNA6 TOX4 RPS7 DNAJA1 THRAP3 CALR RESF1 SRPRA EIF4EBP2 PABPC1 OAS1 ARRB1 MACF1 ARL1 RAB31 NRDC PHB2 TSG101 YWHAE F13A1 PNP DARS1 GIMAP7 FIS1 STARD7 VDAC2 TMSB10 RBPJ FMOD SPON1 SPOP PGRMC1 TARS1 PFDN1 TPM3 CCL21 ZC3H13 SERPINH1 PSMD6 METAP2 ABCC9 CNBP ATP6V1F TMEM50B FHL1 RPS18 COPZ1 MORF4L1 NOTCH4 DNAJB1 RPL39 RCN3 PSMA3 SRI ST3GAL1 TSN CTNNB1 SYNE1 SHC1 MAVS FAS CHP1 ANAPC16 TSPYL1 SAE1 H2AJ UBXN4 SLC39A1 UGP2 UBA52 PXDN SLC25A39 OST4 SP100 TXN TLN1 RPL10A OAS2 COMP EIF2A KDELR2 RPL10 CCT2 ANAPC11 XRN2 RPLP1 KIF5B COX5B SLCO2A1 RPL3 RPS12 SELENOT NPM1 UQCRC2 CREB3 NDUFA9 NLRC5 HSPA4 GSTO1 APRT NDUFB8 EEF1B2 STAT3 PLPBP UACA MAGED2 DHX9 DNAJA2 SSH2 ATP5PF PTPRB S100A16 WAC RPS6 S100A11 UQCR11 TAF7 C12orf57 NIPBL SOD1 MRFAP1 CAVIN1 MYH11 ARHGEF26 BTNL9 CAST SYPL1 DNTTIP2 AZGP1 HNRNPH3 DAZAP2 WNK1 SYNPO USP10 PJA2 NHP2 XRCC6 PEG10 GNAI3 CRYAB NPNT ECH1 SPTAN1 DIAPH1 OSTF1 MAP2K3 CAPZA2 RHEB HINT1 GAPDH TGM2 C11orf58 NCOA4 COPS8 NDUFB9 SF3B2 P4HA1 HERC1 SVIL SYNPO2 CSDE1 USO1 SRRM1 OSBPL9 TPI1 MRPL14 NDUFS5 MATR3 RPL36A PTMA ERP44 OSTC MBTPS1 MGST3 TMED9 MLKL ABLIM1 AFF4 PTTG1IP CAV1 MRFAP1L1 CUEDC2 CBR1 JAK1 MIF SAR1A SMG1 OAZ1 PDHB DAB2 CDH11 XPO1 EID1 THBS1 CSNK2B CNN1 GNG5 PARVA RAB1A EIF3I RTN3 HSPE1 RIGI CAPNS1 NFIA APBB1 COPG1 MX2 UQCRFS1 NSFL1C JAM2 VWF NIBAN1 NEDD8 CCNDBP1 HOPX PTGES3 DYSF PSMD1 ARPC2 SMARCE1 PALLD SARNP RAB6A CSNK1A1 RPL23A LAMTOR5 SRP14 PPP1CB LRRFIP1 SAMD9L SERPINE1 HSD11B1 GNG11 MAP4 GALNT15 PGK1 ATXN7L3B NDUFA12 WDR83OS CYTL1 TECR TMEM219 RAB8A CARS1 PSMD11 PGAM1 VAMP5 PEAK1 PRSS23 PLXDC2 LEPROT SLC38A2 OPHN1 FYTTD1 LAMA4 SCN7A MT2A MSN NNMT DCTN1 ALDH9A1 NECAP2 GLO1 SNAP23 EDF1 RPS11 AMD1 LITAF GNS TMEM59 TAF9 SDHB PKIG CALCOCO2 EIF4B PSMC2 SDHD SNX17 HSPA1A AHSA1 MYL12A NDST1 RPS27A HLA-E CPNE1 RPL41 PSMB7 EIF3K GDE1 TARDBP NRBP1 MYO6 SNX1 UBE2L3 WDR45 ZBED6 FBLN5 TNS3 PPFIBP1 FKBP5 TFPI HSPB1 TXNIP VAT1 OAS3 EMP2 RPL35 SH3PXD2A GPX3 OXA1L IL18BP PA2G4 HNRNPH1 CFLAR CCN2 SETX SP110 CHMP3 RPL24 KRTCAP2 ATP5F1B ATP5PO EMC4 RPN2 HSPD1 POLR2A MDH1 RABAC1 CALU SFRP4 CAPN2 NAP1L1 PHC2 TMA7 DYNLRB1 PALM2AKAP2 YIPF3 LRRC41 NFE2L2 HFE SF3B1 SPOCK2 SLC39A13 YWHAQ AFF1 SLC35F6 ATP6V1B2 PLEKHB2 HIF1A ACTR10 IDH2 MTUS1 RUVBL2 SON CTSL ZNFX1 HLA-B ALDH2 ENAH PYGB SLC40A1 RPL32 WASF2 SUB1 ATP1B3 HNRNPA3 ACLY RPL6 PSMB6 AHNAK PDK3 RAB34 CFL1 COX6A1 TGFBR2 PNRC2 EEF1D ADAMTS4 ANAPC5 CHD4 RHOA RPL17 PCBP2 VDAC1 EIF4A2 GLG1 LYZ SEC14L1 LMO7 F2RL3 DHRS7 ANKRD1 TNS2 MAMDC2 CIAO2B ATP5MC2 NUCKS1 PPIA EZR PROS1 GPI NFX1 SEC31A PEA15 RBM8A DEPP1 NCSTN ABHD2 MOCS1 GTF3A GNAS ARPC1A USP39 GRHPR EPS15 RBM39 SELENBP1 RPL30 IMPDH2 HNRNPA2B1 A2M TMEM176B CCL2 FSTL3 NME2 RPL12 PRDX3 CAPZA1 TMEM43 USP34 ARF1 TXNRD1 GABARAP NACA COPA DDX1 PMP22 MAN2B2 IGFBP4 PECAM1 SNX2 RBMS2 LYST ETS2 PIGT YBX1 UBR4 MDM2 SLC44A2 SLC5A3 SMARCA5 FXYD6 JUP KPNB1 RNPC3 NAIP DLC1 RPS4X IL1R1 LIMK2 H2AC18 TRIP12 PTP4A2 CHI3L1 KDR PEF1 H3-3B KIAA1191 IL7R DYNLL1 MAPK1IP1L MUCL3 SEC62 LENG8 FMO2 HNRNPM ATP5F1C COX5A CDS2 BET1L RPL22 DNAJC10 FTL TUBB LGALS8 MFN2 LARS1 MFAP5 UQCRC1 SKP1 SCEL EIF3F COL4A2 CHCHD2 XRCC5 VPS29 CD302 LMOD1 ZFAND6 PDGFRA ARID4B BTN3A2 GNL3 IGSF10 TACC1 DPYD SH3D19 ADH5 AK2 H2AZ1 NABP1 RPS28 CCNG1 REXO2 WDR13 PRG4 TRIM25 CHURC1 ATRX PIAS1 GOLM2 NDUFA13 PRKDC ARLN TAX1BP3 ACP1 ARPC3 DUSP3 RNF10 ANXA5 SNU13 MYO1D G3BP1 BECN1 AP3S1 PLAT ADIPOR1 FAT4 HNRNPR YWHAZ YWHAB JMJD1C MORF4L2 VKORC1 RBM3 PRICKLE2 GBP4 HSP90AA1 GDI2 RTN4 AQP1 TCF21 ANAPC13 IFIT3 OPTN TTN S1PR2 CYCS OSER1 STAU1 GSTP1 CD46 COX7A2L TAX1BP1 EFTUD2 CD151 PSMF1 PRKAR1A IFNGR1 WWP2 HSPA8 TOMM7 L2HGDH ARF5 DYNC1I2 PML CELF1 EEF2 TGOLN2 LAMA3 TCF4 ECHS1 ACTB PRNP ZC3HAV1 ANKFY1 EIF3M PIGY DDIT3 PSMD13 ESD FNDC3B RPS19 RAB13 FBXO7 APOL3 IL6ST EIF3A MMADHC SUCLG1 EIF3C CNOT1 CCT8 ATP6V0D1 EIF2S3 TGFBR3 VCAN UQCRH LY6E RPS10 PSMB9 ILF2 RPS9 IDO1 ZBTB16 IGFBP6 SUMO3 EIF1B BRK1 PLIN3 PAM CDK4 CCT6A PSMB2 TOR1AIP2 PSMA6 CDK2AP2 ATP5PB TNFRSF12A FLNB NDUFS8 UBA1 CBX5 MRPS7 AKAP9 DCTN2 ADD3 SBDS CERS2 NUPR1 BSDC1 NME1 TPR PRPF6 RPL7 SERINC3 PON2 DNAJB6 INSR PARK7 CS BABAM1 WDR1 ACTN1 REEP5 SPRY1 TPM1 SORT1 PTPRM RBX1 SNRNP200 EIF5A PSMC4 PDLIM3 SPATA20 RAB7A CD59 BTF3 PDIA3 CNOT8 ZEB1 UFC1 RPS4Y1 RNF7 TFRC PDCD6 EIF5B TMEM109 ALDH1A1 TPD52L2 DOCK6 CDC37 CAVIN2 RPL18A ATP6AP2 RPL8 POLR2M RBP4 LAPTM4A RPS25 TNFRSF11B LTF NOTCH2 STOML2 LPL EEF1G S100A4 PSMC1 MAGED1 PLEC DNAJA4 SPCS1 HIGD1A LDHA EIF6 COX7A2 SPARCL1 SNRPB FAM32A ATP5IF1 APOL6 RPL18 COX7B RPL36 ANXA2 HPS1 VPS35 KEAP1 ERP29 CYFIP1 CCT3 RDX SEC61B SELENOP RPS29 NRP1 MUC4 BCL2L1 MYL9 CES1 GABARAPL1 PRDX6 MLX MX1 ZC3H15 RBBP7 RPL28 BEX3 RPL38 PHF3 PAIP2 CAP1 EIF5 ZNF331 IRF1 IST1 USP15 UBE2L6 FKBP1A CTNND1 ATP6V0E1 ADH1B RPLP0 ALDH3A2 SCP2 ELOVL1 YPEL5 HSP90AB1 COPB1 BZW1 ARRDC3 CCT5 TCIM CXCL10 VPS37A U2AF1 HSBP1 UBE2B STT3A POMP EIF4G2 G0S2 ATG3 HK1 RPL13 ARCN1 RNF181 TRAK2 ETFB USP11 HSPA6 HSPA1B CNOT2 EIF3L ZNF106 MLF2 NOP10 BLTP1 KIAA0040 SLC25A5 GJA5 PIP4K2A AGER HIPK2 DST CD300A EIF4E PSMA2 ETFA APP NDUFA6 H2AC19 EPB41L2 TMEM212 CCND3 C6orf89 MTCH2 TCEAL9 LIMCH1 AZIN1 CYBRD1 LAMB1 ATP5PD SNRPD2 RNPS1 RAD23A CAPRIN1 STING1 IK KMT2E TAGLN2 MICOS10 DOCK9 POLR2E TNC NDRG2 OGN NEDD9 SERPINB6 GPX4 IFI27 LAMTOR1 DBI SERP1 CRISPLD2 POLDIP3 IRF9 PSMD8 EIF3G RPS13 RPS6KA2 RPS27 ARHGDIB UBAP2L SLC35A4 ARPC4 GSN UNC45A RPL4 PSMC3 PSMC5 RACK1 RPL29 EIF4A1 CAPZB HAX1 ITGA3 RPS23 ESYT1 AXL SARAF CDH13 RNASEK DDX60 PCIF1 BUD31 ID3 HUWE1 ST13 ARID5B MYLK RPS17 EXT2 VCP EHD2 RTF2 AP2B1 OAT GABARAPL2 BAG3 ACTR3 UBE2V1 SORBS1 HGS MOV10 PPP1R12A PLEKHH2 TJP1 IQGAP1 DNAJC8 RPS2 CLIC4 RPL7A HSPH1 BNIP3L DYNC1LI2 TES MDM4 CCPG1 EXOSC10 IFIT1 MAT2B HSD17B4 ADAR ACKR1 ENTPD1 SND1 RARRES2 PDK4 ATF7 RAB11FIP1 RANBP2 RPL15 MAOA WFS1 RPL35A PLS3 TXLNA PRCP TMEM50A RPL26 HNRNPDL ARL8B GIT2 TMEM230 GNB1 ATXN10 CYB5R1 SERINC1 HSPB8 NBPF15 DKK3 ITGB1 GHITM CFL2 ERGIC3 SRP9 SCARA5 NCAPH2 PTX3 GPBP1 CCNI RBBP4 CLIC5 ARF4 LAMTOR4 PGC FUNDC2 ZFAND5 MYL12B DNAJC3 NUMB S100A10 FOXO3 TMSB4X SSR1 GOLGB1 TAGLN NID1 PSMA4 PAFAH1B2 CACUL1 CNN2 TBL1XR1 NCBP2 RGS5 AP2M1 SLC25A4 TIMP1 SSR3 CD55 ITGB5 CCT7 SH3BGRL3 SET CHMP2A VAMP8 RTRAF CRIM1 COPS6 XAF1 MAT2A DPYSL2 CELF2 KARS1 VPS26A CORO1C INMT PLA2G2A TUBA1C EIF2S1 SVEP1 PRELP STIP1 USP4 VMP1 ANXA3 TPT1 DDX21 DES PRPF40A BGN NEXN DCAF8 EMC7 LASP1 ABHD4 CAV2 RPS15A MRPS6 SUSD6 TMED10 TSC22D1 ERLEC1 EIF4H CACYBP GALNT18 RPN1 RPL21 SCARB2 RPLP2 RPS5 RGCC TMEM14C TMEM140 ITLN1 LMCD1 OSMR ATP5F1A UROD RPL34 FLT1 FZD4 PPP1R14A RPS14 RIOK3 IDH3B LIMA1 SUMO2 SPTBN1 STMN1 COX8A TIMP3 RPL11 NDUFV2 EIF3H SNX6 CCT4 USP9X NDUFAF3 ACAT1 SF3B3 DAD1 BDP1 ISCU EWSR1 PSMB3 MSRB3 THOC2 H3-3A SERPINA3 PRDX2 UQCRB HSPA9 RPS3 TUBB6 CALM2 SSB ANP32B RAN CLTC TET2 ATRAID TIMM23 PDLIM5 AKAP13 RPSA HLA-F MGP HDLBP LGALS1 PCMT1 CTNNA1 RPS16 SMIM3 ACTR1A TCP1 CYB5R3 TMBIM1 CD82 RPL23 HNRNPA1 CD36 UBXN1 UFM1 COL4A1 TMCO1 RIN2 MTMR2 TCEAL4 DHX15 CDC42 TAP1 GLRX KTN1 HERC3 MAPRE2 HERPUD1 GSDMD NDUFA1 CLDND1 SHFL USP53

Column: DataSheet_7.xlsx-for_R-brownLung
Caption: Click here for additional data file
Genes (160): TSPAN14 ADAM15 SH2D3C NR4A1 NOL4L IL18R1 PFN1 SLCO4A1 LTBR TAP2 TM4SF1 TMEM100 CALCRL PHLDB1 MYZAP IFI16 RAMP3 JCAD NGRN MYD88 KLF4 PRKCE MCL1 GRB2 RBM17 TIE1 LIMS2 WARS1 ACTN4 ESAM MCAM CMTM6 ID1 CEMIP2 PDLIM1 MRPL3 CRIP2 SHROOM4 HNRNPF PCDH17 TMEM204 B4GALT1 HLA-DRB5 NOSTRIN DNAJB9 TSPAN7 GIMAP6 GUK1 SRSF3 CX3CL1 HMGN4 CDKN1A PLPP3 JAM3 CD93 WWTR1 HYAL2 STOM LRRC8A HLA-DQA1 RALA AKAP12 ICAM2 ECE1 GIMAP8 TUBA1B STX12 HEG1 PXN LYVE1 PLXNA2 EMCN CDC42EP2 RSAD2 CREM LAP3 ADRM1 ITPRIP IFIT5 SNRK DDAH2 ENG DDX5 NOP56 CARHSP1 S1PR1 CLIC1 TNFAIP1 PODXL PSME1 RAP1B PLEKHG2 IFITM3 SELENOK KLF10 ADGRL4 RALGAPA2 C1QBP CDC25B TPM4 HLA-C ADGRL2 CDH5 RASSF1 RIPOR1 PKP1 MYH9 MYADM ADGRG1 TPST2 FCN3 CLDN5 LMNA ACSL5 PICALM RHOC GPAT4 LRRC32 PREX1 MGAT1 RNF114 ADAMTS9 CD274 BMPR2 GIMAP4 ITGA6 SGK1 IL15RA IL32 EMP1 RAMP2 ZYX PDE4B TMEM123 LUZP1 ACVRL1 PISD SRSF7 ISG20 GIMAP5 TUBA1A STC2 NHERF2 ACTG1 PPM1G TGFB1I1 TNFSF10 ROBO4 CA4 PIK3R3 SERTAD1 EPAS1 THBD CCDC50 SH3BP5 GPR4 ITM2A CDC42SE1 PLSCR1 EGFL7

Column: DataSheet_7.xlsx-for_R-greenLung
Caption: Click here for additional data file
Genes (302): NDUFS2 SPP1 P4HA2 AGTRAP ATP6V0B OS9 TMEM125 RTCB PLXNB1 RMDN3 NPC2 VPS39 POR ANXA4 PPP4R1 RPS6KA1 SFTPD PPT1 KRT6A CTSD NQO1 TSPO LAMA5 DUOX1 ST14 FASN HM13 AHCY LIPA ADAM9 TSPAN3 ASAH1 PTP4A1 DEGS1 LAMC2 FBP1 ARPC1B FUCA2 CD47 CYP51A1 ICAM1 FCGRT RRBP1 SCD SERPINA1 GPR108 TINF2 GATD3 CYP4B1 DDB1 CTSE TACC2 LRPAP1 PTPRF ZDHHC9 ALDH3B1 MVP SLC44A4 PIGR TKT IDI1 CNPY3 PPIB RIC8A NUDC SEC61A1 EXOC7 FLII CTSS CD14 ZMYND10 LTA4H CAPN1 SDHA CLDN7 MRPS21 ZFYVE27 SELENOH IFI30 TSPAN1 ALOX15B CASP4 NAPSA TMC6 CD63 MVD ALPL SDC1 AREG IMMT P4HB APEH C1QA KRT8 ACO2 EFNA1 CD9 LGMN FDFT1 PSAP GOT1 NBR1 LSS SDC4 SLC34A2 CTTN RNASE1 PDIA4 TMED3 ACAA2 TCF25 MARCO GPRC5A SFTPA2 MFSD2A TNFAIP2 CHMP1B CCL18 PLD3 C1orf116 HK3 TMEM98 COPB2 PLAAT4 ELF3 CSTB PERP TUBB3 SRPRB AKR1A1 GPS1 TUBA4A ENO1 GSTT1 MLEC RNF144B SUSD2 DHCR24 PLXNA1 IGLL5 LPCAT3 KRT18 PRSS8 HLA-DPA1 UNC13D SYNGR2 RANGAP1 JPT1 SSR4 KRT19 SIL1 MUC1 AGPAT2 RETREG3 CIB1 OGDH FBXW5 SULT1A1 SFTPB CDH1 PLAAT3 CD68 SCGB3A2 FDPS SEMA3B AQP3 SCNN1A CD74 NDUFV1 AQP4 TAPBP COMT ABCA3 HLA-DRA PLP2 FOLR1 LAIR1 SUMF2 RHOF CAPS CXCL14 KRT7 TMED2 CSF1R SLCO2B1 TPPP3 NARS1 ATP11A ATP2B4 PEPD SNX5 ASPH AGR2 DDOST MGST1 DHCR7 SFTPA1 S100A14 ATP1A1 COPS7A SPINT2 LCN2 PGGHG CLDN4 PPL ABCC3 USB1 ACADVL IFT57 C6orf62 PLTP LLGL2 RNH1 CTSA HLA-DRB1 NUCB1 IRAK1 RHOBTB2 SFTPC CPM ARL6IP5 HLA-DPB1 UCP2 SLC39A8 MSMO1 SDR16C5 PLXND1 AP1M1 CEP170 CTSH CNDP2 LDLR DGCR2 CXCL17 MPZL2 BLVRA TACSTD2 TUFM SQOR TGFBI NEU1 HADHA LMAN2 PRDX4 PRMT2 MALL TYROBP C5AR1 AP3D1 LAPTM5 CEACAM6 LAMP3 NDUFA10 IFRD2 HLA-DQB1 F3 TRAM1 ARL6IP1 ATP5F1E WFDC2 LETM1 C1QC ATF6 MSLN TMBIM6 GBA1 GPX1 ARFGAP2 SLC6A14 VSIG4 DGKD ELOB PLOD1 ITGB2 AIP GOT2 MYRF TRAP1 C2 LAMB3 DMBT1 VSIR CD163 PLAUR TUBB4B HLA-DMA ANGPTL4 USP22 GRN TNFSF13 IDH1 CTSB DUOXA1 EPCAM TMEM87A C1QB SGSM3 CD24 LRRK2 TMC5 SELENOW CAPG

Column: DataSheet_7.xlsx-for_R-greyLung
Caption: Click here for additional data file
Genes (12): HBA2 HBA1 MUC16 SCGB1A1 MUC5B SLPI SCGB3A1 HBB MSMB BPIFB1 SAA2 SAA1

Column: DataSheet_7.xlsx-for_R-magentaLung
Caption: Click here for additional data file
Genes (92): HELZ SRSF11 KMT2C GON4L TUBGCP6 ABCA7 PMPCA PLXNB2 WASHC2A BRD8 ASH1L NBEAL2 NADSYN1 DUSP6 ARAP1 SZT2 SCO2 LZTR1 AUP1 PFKP NLRP1 WDR6 TRMT1 UTRN RASSF4 PHC3 SPG7 ARFGAP1 COLGALT1 MCM3AP NBPF10 NKTR SRCAP LUC7L3 INTS3 MAN2C1 CHD9 IP6K2 LPIN1 PRRC2C MICAL1 DOCK8 SETD5 LPIN3 PILRB PNISR ITPR3 ACIN1 PTPN6 NFAT5 PIEZO1 STAB1 OTUB1 UNC13B ANKHD1 TMEM94 STAT6 NPIPB3 CDK5RAP3 NCOR1 PNPLA6 SPIDR MYO15B HRNR RNF19A SRRM2 FAM120B PLCB2 CCNL2 RBM6 ANKRD36 TCIRG1 AP1G2 TTLL3 ARGLU1 ZNF460 SUPT5H ANKRD12 NISCH MPHOSPH8 BCL6 PDE4DIP ITGAX ANKRD11 BAZ2B KAT2A CIITA PLEKHM1 PHIP CDK10 NEK9 EXOC4

Column: DataSheet_7.xlsx-for_R-pinkLung
Caption: Click here for additional data file
Genes (102): SLA FBXL5 PLIN2 WBP2 FTH1 TRIB3 RPS26 SORL1 ALOX5 PTPRC RIPOR2 BLVRB BCL2A1 S100P MT1X SHMT2 LCP1 NCF4 MTHFD2 LILRB3 TCEA1 HMGB2 MYO1F MMP8 VNN2 FGR EPRS1 CA1 PYGL FYB1 MAP1LC3B RAC2 GCA FCGR2A GBE1 PGD PSME3 HCK SLC2A3 XPOT AARS1 FCER1G GDF15 GLUL SDCBP LILRA6 MNDA IL33R CST7 SLC11A1 YARS1 RNF13 HCLS1 GYG1 SERPINB1 RABGGTB IFITM2 GMFG NCF2 SAT1 ITGAM CXCR1 STC1 IL1R2 DEFA1 SOD2 MXD1 PRR13 NAMPT LSP1 S100A8 UBAP1 TLR2 EIF2S2 ALOX5AP SLC25A37 SRGN CD53 IARS1 ARG1 DEFA1B CYSTM1 TSC22D3 S100A12 FPR1 PFKFB3 PLEK S100A9 CSF3R TBC1D2 IFRD1 SELL CYTIP ACSL1 RHOG TALDO1 VPS28 DEFA3 EVI2B SQSTM1 CD177 FCGR3B

Column: DataSheet_7.xlsx-for_R-redLung
Caption: Click here for additional data file
Genes (124): ZFP36 GSTK1 PRF1 ATF3 ITGA1 UBA7 ADAMTS1 CFB PPP1R15A MEGF6 GNLY CCN1 MS4A6A C1S CYBC1 ANKRD10 NUMA1 IFI44L DOCK2 DUSP1 FCGR3A TNFSF13B F8 TRAFD1 HEXA HILPDA FN1 PARP14 EGFL6 GOLGA8A ZEB2 RBM5 CCNL1 FOS IGFBP7 CXCR4 RGS2 CD81 ILF3 ZNF292 OGT IFIT2 COL6A2 STAT1 BHLHE40 DCAF12 CCL5 N4BP2L2 GZMB HMGN3 ALAS2 BIRC6 TBC1D9B TPSAB1 PDLIM7 WSB1 HEXB ID2 GADD45B MYOF HGF CTSC C7 ITGAL LUM IFITM1 GBP2 BSG SCPEP1 GAA ATF7IP PARP9 RGS1 RNF213 LPAR6 CDC50A PLK2 IFI44 TUG1 TCF12 LGALS3BP VPS13B TRIM22 NBEAL1 DDX17 BTG2 B2M RCN1 SRSF1 MFSD1 HNRNPU MKLN1 SERPINB9 PAG1 RAF1 CALCOCO1 SIGLEC1 SELPLG MED15 ITM2B MYCBP2 STAT2 CHRDL1 UBR2 RSRP1 TMT1A OGA TNFAIP3 STX16 CST3 BIRC3 TENT5C NKG7 ADM CYP1B1 ZFP36L1 TNFRSF14 H2BC21 CORO1A CCDC102B SRSF5 DDIT4 KDM5D CPA3
